Source: Rummagene, which extracts columns of genes from supplementary tables. Genes are given as human symbols even where the study used another organism, and not in the table's order.

Genes (8): F10, F5, F8, F7, F2, F9, ATP5PF, F3
Column: sensors-21-03345.nxml--File_ID
Caption: and applying them to each test for the same subject (columns). Table 6 and **Table 7**  MSE Values (P2)F1F2F3F4F5F6F7F8F9F10

Paper: PMC8150891
